Paper: PMC8800308
Gene lists read by software from the paper's tables and supplementary files (Rummagene). Names were converted to human gene symbols, whatever the organism studied; row order is not kept.

Column: 12967_2022_Article_3254.nxml--Gene
Caption: method was used to analyze the results, with GAPDH serving as an internal reference [**1**]  Primer sequenceα-SMAVIMSnailSlugCDH1CDH2CD44STAT3GAPDH
Genes (6): GAPDH, STAT3, CD44, CDH1, CDH2, VIM
